Paper: PMC10810545
Source: Rummagene, which extracts columns of genes from supplementary tables. Genes are given as human symbols even where the study used another organism, and not in the table's order.

Column: pone.0295550.s003.xlsx-J_sibirica-SSR_type
Genes (4): EXOSC9, NT5C3A, EXOSC10, MAPK1
